Paper: PMC4307388
Source: Rummagene, which extracts columns of genes from supplementary tables. Genes are given as human symbols even where the study used another organism, and not in the table's order.

Column: BMRI2015-485624.pdf-4-Gene
Genes (14): CACNA2D4 TULP1 PDE6B PROM1 RP1 PCARE MERTK EYS USH1C ADGRV1 PRPF6 NPHP4 USH2A PCDH15
